Paper: PMC10435668
Gene lists read by software from the paper's tables and supplementary files (Rummagene). Names were converted to human gene symbols, whatever the organism studied; row order is not kept.

Column: NIHMS1878906-supplement-6.xlsx-Sheet1-Unnamed_1
Caption: the top 25% of interactions (Figures S2A and S2B; Table S2, S3, S4, and **S5**)
Genes (47): AGT, BMP10, BTLA, CALCR, CD40, CD70, CRYGC, EDA, EGF, ENHO, FASLG, FLT3, GDNF, GRN, HGF, IGF1, IL10, IL16, IL1A, IL2, IL4, IL6, KIT, LIFR, LTA, MIF, NAMPT, NGF, NPY, OSM, PROS1, PTH, RNASE2, SCT, SPP1, TNF, TNFRSF4, TNFRSF8, TNFRSF9, TNFSF10, TNFSF11, TNFSF12, TNFSF13B, TNFSF14, TNFSF15, VEGFA, VIP

Column: NIHMS1878906-supplement-4.xlsx-Sheet1-Unnamed_1
Caption: and weighted for the top 25% of interactions (Figures S2A and S2B; Table S2, **S3**)
Genes (43): AGT, BMP10, BTLA, CALCR, CD40, CRYGC, EDA, EGF, ENHO, FASLG, FLT3, GDNF, GRN, HGF, IGF1, IL10, IL16, IL1A, IL2, IL4, IL6, KIT, LIFR, LTA, MIF, NAMPT, NGF, OSM, PROS1, PTH, PTN, RNASE2, SCT, SPP1, TNF, TNFRSF9, TNFSF10, TNFSF11, TNFSF12, TNFSF13B, TNFSF14, TNFSF15, VEGFA
